Source: Rummagene, which extracts columns of genes from supplementary tables. Genes are given as human symbols even where the study used another organism, and not in the table's order.

Genes (16): GLRX GPX3 IGFBP5 TIMP1 IGFBP6 COL11A1 EDF1 DHRS3 HSPA1A LEPR ABCA1 GAS6 INSIG1 HMOX1 FABP5 MME
Column: v1.xml-Table_1-Symbol

Paper: PMC2946194
